Paper: PMC10205543
Gene lists read by software from the paper's tables and supplementary files (Rummagene). Names were converted to human gene symbols, whatever the organism studied; row order is not kept.

Column: mmc3.xlsx-Fig_3E_Volcano_MAP_Proreomics-dysregulated_proteins_of_proteomics
Caption: source data
Genes (2363): TM9SF2, VPS72, HK2, IQSEC1, TNRC6A, ITGB2, LRP4, PIGU, MAST2, TIMP3, DCXR, LENG1, GTSE1, MAT2A, ELAC2, SEPHS2, TRIM14, CDC42EP4, GCC1, TIMM13, EGFL7, BUD31, PEX1, TP63, NIPSNAP1, FASTK, GPBP1, GNPDA1, ZKSCAN8, AGR2, ITGAE, BCL2L11, ELOVL5, ACYP1, SLC6A6, ESF1, NFKBIA, CT45A10, VTI1A, DDX18, FBXO45, ADRA1B, TMEM268, JARID2, TMEM135, LCA5, MRFAP1, ISG15, EGFR, FZD7, FEM1B, CYP4F12, LSM6, NDRG3, GALNT1, TFAM, ZBTB14, NOA1, SFXN2, CLEC16A, ZNF613, LRRC2, NKAPD1, CRELD1, UROS, RRN3, LTBP3, IFT54, PDE12, PM20D2, POMT1, SAP30, ARHGEF12, ARL6IP4, PPIP5K2, CMAS, ELF4, PSMA2, YIPF6, PLPP6, CLU, MAP4K2, TAF6, GTF3C5, SEC11C, TSR1, CMTR1, TGIF1, IGF2BP2, HSD17B8, AKNA, ADPRS, SMARCA5, NFKBIL1, RNPS1, SPRY4, G3BP1, WDR70, SERINC1, PCSK9, HMOX1, DDX42, CLN6, USP22, JAG2, VSIR, C18orf32, NME2, BCAS2, RAB7A, RAB11FIP1, GINM1, NANS, ARFGEF3, MRM3, METTL26, DENND4A, MTOR, CRACDL, SLC20A2, ZNF805, RIOX2, MCM3AP, ATP9B, CLPB, GRWD1, CDC42EP1, CIZ1, HPS5, PAFAH2, MLH1, FRG1, LGALS3, NSA2, CCDC28A, HYCC1, OTUD7B, CELF1, PCNX3, WDR18, TRAM2, PIK3CB, CEP120, PDCD11, GPD1L, PSMD4, PEX19, ALKBH2, MRGPRF, DST, CDC42BPB, LARP4B, TTC9, NMT2, APOE, MMAB, HSPA13, SLC39A10, CFAP97, HK1, ZCCHC17, LY6K, ECT2, CCDC47, CMC2, NEIL2, FBXL19, ZNHIT6, NSUN3, LUC7L3, CYBRD1, SDHD, ZMPSTE24, MICAL1, NDUFS1, NEMP2, IQCB1, RBM27, ACSL5, KLC3, EIF2AK3, AP1AR, FITM2, PDK2, PELP1, PLEKHG2, TIMCC, CHMP6, DHRS1, RNF167, NAT14, SYNGR3, F2RL1, CTNNAL1, FUBP3, PRKCD, MICA, ATR, TMX3, ZC3H7A, ASPM, TLK2, SRD5A3, NFYB, LUC7L, ZDHHC21, CSTF2, PRMT6, GJB5, ZNF275, TECR, ZFP36, INPP5K, TMPO, RNGTT, FDFT1, YLPM1, RCE1, TNFRSF6B, HTATIP2, STARD3, LRATD2, SREK1, TPD52L1, TKT, H1-10, PTGS2, CLK1, ITIH3, KRTAP2-4, UBA2, SMARCAL1, ARL4C, ORC1, RAB6A, PIP5K1A, NDFIP2, ELF3, PAXX, SCFD2, SLC7A11, CBX4, PLEKHM2, COMMD3, NR2C2, TRMT112, SENP6, TOMM20, LIG4, CCDC85B, GLE1, RCC2, MIB2, CHST14, TMEM167A, LPGAT1, EXOSC7, GTPBP4, USP33, DDX55, TFRC, POLR1C, TRAF7, TBC1D8, SAPCD2, CGAS, ZC3H18, MTERF4, NSMCE2, ZBTB10, ALKBH7, FMO3, HTATSF1, BRIX1, RCN2, MYO1B, ZWINT, LLGL2, TMED10, ADPGK, CST3, MPDZ, TMEM161A, NFYC, KXD1, MAN2B1, ATP6V0A1, FBXO21, TRIM37, DAPP1, MTRF1, BCAM, NFATC3, C18orf21, SRSF6, KLHDC2, FAM133B, SPECC1L, RANBP6, COX10, NOC4L, UBE2T, ALAS1, ABL1, NF2, YTHDC1, SMAD4, POLDIP3, CCDC117, ISCA2, MED22, B4GALT5, NRP1, PTTG1IP, CCNH, IP6K1, UNC93B1, NPEPL1, LLPH, CD9, PKD2, SNU13, TTC39A, EPB41L5, CCDC61, C1orf174, GJB3, IFI44, TRMT61A, CCDC86, HSD17B10, DUS3L, SPEN, SAE1, PPRC1, RPF1, ACVR2A, ABCA2, PIGG, AZI2, CENPN, PIAS1, CCDC9B, ZNF189, PCNT, RAD9A, SETMAR, DAPK3, MFN1, TMEM237, RUSF1, ERAP1, EHBP1L1, ZFAND2B, PER2, PTPRF, SART1, GLYR1, RIOX1, TSC22D3, FURIN, SKA3, REXO2, CLIP2, NGEF, KIFC1, ERCC6, NEK2, RBL2, TIMM17B, PPIE, RBM14, RBPMS, FST, LMAN2L, DYNLL2, CIB1, ZBTB33, ROR1, PCLAF, EXTL2, ESRRA, PRKCE, SMTN, CDK11B, SEMA4C, MPV17L2, NDUFA11, SIRT7, ENY2, PANK4, ALCAM, LPIN1, FAF2, ZHX3, ATXN10, SLC25A25, ATAD3A, FRMD6, CCND1, ARPC3, CEP128, GPATCH4, SLC35D1, TMEM40, ZNF551, MFSD8, RAP1B, TRAM1, MED20, SNAP29, CDC50B, MMP9, SPIN1, MTREX, CTDP1, CYP2S1, RPL36, GALNT14, PRODH, ZNF776, MAN1A1, SELENOS, STAT3, U2SURP, MAZ, MLLT1, INTS11, VTN, SLC39A14, ATG7, DCAF12, ACVR1, MYO9A, UQCRC2, TTC5, KHSRP, LGALS8, GPC1, HIP1, C6orf163, C1orf167, CSNK2A2, ARHGEF3, JTB, ORMDL3, FAM162A, SLC39A3, SLC23A2, MED12, CACTIN, CDC73, DDX27, POLQ, WDR37, RAB20, ETHE1, THUMPD1, SNRPE, DNASE2, FADS1, HPS6, PKNOX1, SDHAF3, SNX4, ACADSB, WDR11, RFX1, GIGYF1, PCNP, UFSP2, FBXL3, STXBP4, MAT2B, HMGN2, CHAMP1, DHX15, RRP15, TDG, UBR7, TRMT2A, SLC12A9, MARCHF7, EFHD2, SMYD4, TRIP12, MEGF8, TMEM184B, H2AC21, CASKIN2, RNF10, LGALSL, NRP2, ADAT1, HUS1, TJP2, DCBLD1, MDN1, SCAND1, ZNF22, DENND11, CFAP36, LYPLAL1, PDSS2, GLS, FAM32A, BLOC1S3, PET117, STC2, EIF3F, POLA1, RRS1, NFIB, NDUFA12, MAX, TCP11L2, ZFP62, LMBR1, ATP6V0A2, RNF5, ZNF146, GGT6, KYAT1, COQ7, SESTD1, DIS3, TK2, NOL7, CDT1, FEN1, ZNF207, SCLY, GGA2, POGK, TGFB1I1, NUDT21, ACOX1, RBIS, DROSHA, TMEM179B, PDCD7, GOLGA2, BET1L, CNOT12, DYNLT3, EPHA2, KDM5B, ICMT, ANP32E, AFF4, PRNP, CDC20, PROM2, CCDC82, SSBP4, REV3L, DUS2, WBP11, NRAS, ROGDI, RFC3, CIRBP, MIEF2, SEMA7A, F3, NEURL4, CD2BP2, C5orf24, MPRIP, CCDC97, HRG, TRIM32, POFUT3, RANBP3, FGF2, LLGL1, BTAF1, SP6, TRIM38, DIS3L, ZNF410, SLC1A4, TOMM22, GPBP1L1, CYB561, CNTN2, PON2, VDR, CERS2, TMEM263, TEAD3, USB1, ZFX, CPSF1, NDUFS4, DCUN1D5, GDE1, KIN, SUPV3L1, DTL, ANKRD13A, RPF2, CDK16, MBD1, LEMD3, WDR12, MFF, SKA1, RRP1, ANKRD50, SLC16A1, SVBP, APEX2, AGFG2, RSRC1, PABIR2, CEMIP2, KLHL22, PLEKHA1, RBM33, PBXIP1, TRMT6, PANX1, CDKAL1, CBX2, MCM10, EEIG1, LAMA5, MNAT1, COX19, MED25, PARP4, TNFRSF10D, TERF1, CSNK2B, GNL3, SRR, OXLD1, WDR24, TXNL4A, HMGA2, AREG, SERINC3, PRRC1, KDM4D, PAPOLG, GPSM1, BAG5, PTBP1, TBXAS1, DNAH8, RHOF, ING1, SDE2, GSDMB, NSD1, TIMMDC1, RBM39, TMPPE, SLC25A32, IGFBP5, RECQL5, TOP1, TNFSF9, TMEM54, RPS26, CAPRIN1, ZFP36L2, POLR3K, SNX2, PLA1A, NVL, DHX34, NHEJ1, SOAT1, GPR180, SUN1, MINK1, GTPBP2, CCN2, POLR3G, PHKA2, BCL2L1, ZMIZ1, CAMK2D, ANKRD61, TMEM126A, KAT8, NSUN2, CKS2, HMCN1, LSM8, RAB18, UBR1, ZNF407, SNRNP40, RPS19BP1, PHLDA2, TAP2, MAFF, SMDT1, LAGE3, TIMELESS, FKBP7, PHLDB2, ESRP1, DGKE, MRPL46, ZC3H15, RMP64, MAN1A2, MPDU1, GPR108, CDKN1A, STARD7, CDC16, NAE1, ROBO1, NDUFS7, ANO1, TPX2, TCAF2, RAPGEF1, TMEM258, FECH, CWF19L1, NPC2, CDC45, DHX32, ARSB, ARPC2, SOX15, ERC1, ASH1L, RNF149, RPS17, CTC1, SF1, SPTLC2, RBM22, UBLCP1, EREG, LPCAT1, KIAA1191, PRAG1, ZNF280C, ARPC5, SDF4, CTBP2, MARVELD3, RAB21, NUDT1, DDX52, DERL1, PWWP2A, GRAMD1A, TIMP1, TOM1L1, MVB12A, POFUT2, COA6, TGFBR1, DCPS, TINAGL1, PWWP3A, NOL11, TTI1, APEX1, DNAH3, TMCC3, EFNB1, FAAP100, TMEM187, HMGCR, SMIM15, CCDC85C, SLC26A2, INF2, ZC3H8, LRRC45, ARID4A, PSMC3, SCAMP4, MIF4GD, SYTL1, TRIM22, ZCCHC8, METTL8, CBLC, UBXN4, CTNNBIP1, RCC1, EPN1, DCBLD2, PNO1, AAAS, SARAF, NHSL1, CIRSR, COX17, LENG8, PLEKHN1, TTF1, BUD13, COX15, TMEM38B, STAU2, REX1BD, MT-ND4, METAP1, CCNL1, ZYG11B, SPC25, HDLBP, MED19, ALDH1L1, HMGB3, SUB1, ZGPAT, DDOST, SERPINB8, SNX11, CNPY4, HNRNPUL1, RBPJ, FKBP9, STT3A, ZER1, GPT2, PHF2, RBAK, UBQLN4, PSMD6, ZCCHC4, GOPC, VPS37C, ASH2L, EXOC7, TAX1BP1, AP2A2, ARID1B, LIAS, NCK2, DIABLO, POLD2, DOCK9, SMIM26, N4BP2L2, UBXN7, SLC7A1, RAD54L2, HEBP1, RNF26, UTP6, SSH2, PTPN1, PTRH2, CYP20A1, SAFB2, TBC1D5, MED26, FRS2, TMLHE, CCT5, ACIN1, FERRY3, TUBB6, TMED7, DTNBP1, IKBIP, ITPRIPL2, TMEM132A, ZDHHC13, INIP, WWP2, PDCD4, EFNA1, HSBP1, GINS2, SLC38A2, ACY1, RPP14, NSMCE3, NUP205, LPCAT4, ANP32B, TAF3, RNF216, SUMO1, XIRP2, BRK1, DHX30, COA5, SP140L, METTL1, PSMD1, FRA10AC1, LBR, CLCC1, CUX1, ANAPC10, DLG5, TRMT13, MRM1, PRMT2IP, SKA2, ZCCHC3, FIS1, RND3, ATPAF2, ATP11C, SRSF4, MIER3, DDX39A, CWF19L2, OSGEP, RPS11, TAPT1, LCOR, MYCBP2, SHC1, ATP2B1, TTC39C, BZW1, RETREG3, SMPDL3A, XPR1, JADE2, KLHDC3, AK4, TMT1A, TOR1A, NSDHL, SNX14, TMUB2, ZCCHC7, BTBD9, SSBP2, GDF15, LGALS3BP, PRMT9, NFASC, TIMM8B, SNRNP27, ELMO3, PGAP3, MLF2, ARL5B, LEO1, LIN28B, SCAF4, VWF, BOD1, FUS, RBL1, SENP1, HPS3, BMP1, OCIAD1, NIBAN1, NOP9, BLZF1, GABPB1, GPATCH2, SLFN5, ABLIM1, SLIT2, RAB32, PAPOLA, CROCC, SMPD1, SSBP3, GMNN, CCDC12, TRIAP1, NSUN5, AXIN1, ESS2, OGFOD1, TP53I11, AKAP3, EMC4, HMGB2, ACTR5, REEP3, REXO1, DMXL2, CCDC174, HAGH, SNRPB, CDCA5, GTF3C3, TMEM154, OTUD1, ZFAND5, ABCF2, TNPO3, FAM114A1, SAMD1, KEAP1, PDRG1, MEA1, SMYD3, RPRD1B, HNRNPLL, NEBL, BOLA2, RPA1, SLC26A6, DYM, DRAP1, MON1B, TTYH3, THSD4, PSMD14, FBXL18, ING3, HID1, EXOSC4, UIMC1, KRIT1, PRKCA, NDUFA7, PHLDB3, TGFBR2, SLC4A2, MARCKS, HPCAL1, MAP2K7, PDXDC1, PVR, MTCL2, KDM3A, RP2, PRDM10, SEPTIN6, CYTH4, LONP2, CLASRP, SEC61A1, RIPK4, NUCKS1, TMEM230, KDM5C, FAR1, REPS1, SAAL1, INO80E, SLC4A11, RMND5A, SLC60A2, ULBP3, SOX2, TSSC4, TFEB, YWHAZ, RPS8, GLT8D1, TRNT1, MASTL, DDX31, RARS2, WDR45B, LMLN, PPAN, KCTD15, MORC3, SFT2D2, HNRNPAB, UROD, PLAUR, NDEL1, ZNF414, CST6, PDZD11, YIF1B, VAMP7, BAZ1B, STRN4, ARHGEF11, ARF3, GOSR2, ESYT2, PAM, GK5, MED1, HABP2, TFB2M, LUC7L2, NCBP2, CRYBG2, IMP4, CNEP1R1, KIF1C, EPHX1, BTBD2, TCP1, ALG10, TMEM181, TTC3, HNRNPK, ZNF567, BET1, SPAG1, RBM15B, SMIM12, HNRNPF, PLEK2, ARFGAP1, TTC14, KANSL2, NOP53, TMEM164, CDKN2AIP, GAS2L3, TXNIP, ZNF384, SUPT6H, GBP2, DGCR8, ZNF516, PAIP2, USP11, TMEM97, RP9, RBM47, EAPP, ANAPC5, MED17, RXYLT1, CNOT7, TMEM51, DTX3L, CENPE, UPRT, COG8, CMSS1, NIPAL3, MLH3, N4BP3, FAM120A, CAMK2G, GMEB1, OTULINL, EYA2, LAMA3, SLTM, ACTR6, CDK2, STX3, ITGBL1, POLD1, ADCY5, PRR14, GRN, CADPS2, SACK1G, TMEM178B, VPS13B, NECTIN4, RAB11A, CTSK, CLCN3, NXF1, CWC27, RBM8A, FZR1, SMARCC2, PTPN18, TXNRD1, XTBD1, UTP11, GET4, URB1, CIAO2A, ZNF773, SUPT5H, DKK1, CCT6A, FGL2, COPS7A, GKAP1, GABARAPL2, MPV17, MMP15, SREK1IP1, CHCHD2, RPS23, RER1, SMNDC1, WLS, NELFB, BAX, COG7, MINDY3, FZD1, ZBTB34, PHLDA1, RBM17, SERPINC1, OSTM1, TNRC6C, NOC2L, LSM7, ACP3, CRIPT, BLVRA, OBSL1, PUM1, CTNNA2, SERPINH1, GRPEL2, ZNF830, SENP5, GBA2, USP30, CEP97, NAV2, SNRNP200, ALKBH8, ARL8A, SLC25A22, MAN1B1, CCNYL1, PAPSS2, MCEE, TTLL4, NIBAN2, MAGEA6, NOCT, HEYL, CHTOP, SEMA4B, FANCA, TMEM248, FRMD8, GRIPAP1, RMDN2, PACSIN3, SAR1B, IST1, SYVN1, COG3, RHPN2, NT5C, MARCKSL1, PUS7, RAP2B, IKZF5, GABARAP, IFIT3, TBP, ZFR, CLYBL, LRIF1, ZBTB2, WRN, DRG1, KBTBD2, SLC27A1, PRPF39, ADIRF, DZIP3, GGCX, EHD2, PRELID3B, SPTY2D1, UTP20, KCTD5, NIPA1, DBR1, METTL3, TPD52, DIPK1A, NUCB2, PLPP3, FLYWCH2, DHCR24, CCNK, RNASEH2C, TIMP2, SIRT1, COG2, SDF2L1, NGLY1, SUMF1, DSG2, THBD, RPS3, ARL2, ATF3, THOC6, POFUT4, ANKLE2, HELB, DSC3, DRAM2, VPS11, CDCA7L, NABP1, FIBP, GLUL, CDK5RAP1, LRRIQ1, OS9, MED21, BCAP29, C9orf78, CCT4, CUL7, NANP, ERAP2, TRIM21, SIPA1, TJP1, THOC5, GINS1, PPP2CA, NDUFB6, SERPINE1, SLC50A1, TMEM33, ERCC8, PAPSS1, MAPK8IP3, STOM, NCKAP1, CEP55, CEBPB, CIT, DAB2IP, ANAPC2, ZCRB1, CRIM1, NF1, AMPD2, RMC1, DPCD, KDM4C, PTPN2, NHS, SCAPER, UBA3, RAB40C, RHOT2, INO80C, NOP14, R3HDM2, RBX1, ZC3H12A, CEPT1, AP1M2, TRAPPC9, SUPT4H1, ACAD10, ASF1B, KRT36, B3GNT5, TMC4, PCYOX1L, R3HDM4, GCAT, MICOS13, MPI, PKN1, INO80, KIF20A, ZDHHC4, CENPC, LRP5, CIAO3, HNRNPA0, ZDHHC9, ITPRID2, BLOC1S2, BTBD8, SLC25A36, NIP7, PIBF1, TRIM26, PHAX, TNIK, NCBP3, LHFPL2, UGT1A6, FBXO42, TMEM65, BOP1, WDR75, SART3, TSPAN31, CSNK2A1, HAT1, ACBD3, TAF1, SLC67A1, CKMT1A, RPP25L, AP5Z1, CCDC66, SPRYD3, PKMYT1, SH2B1, SRCAP, NASP, MSLN, DCAF6, TTC19, RPL22, RASA4B, MRPL27, ARHGAP10, SLC44A2, HDGFL3, MORC2, PSME3, TIMM44, CTU1, ZBTB48, KAT7, EPB41L3, GUSB, TSPAN13, SMURF2, ZNF512, SRSF5, DAPL1, CEP192, GRTP1, SDAD1, DCAF5, RNF223, PJA1, ARIH2, LSS, GGA3, RPL38, GIGYF2, PIGW, NOP10, MB21D2, USP1, WASHC3, FBXO17, TRIM29, BSG, ZNF593, COX16, SIGMAR1, TPPP, COX7A2L, OSBPL1A, APIP, TFAP2C, RDH16, NKAP, YJU2, SETD1A, COPS4, PEX26, KLK6, NUS1, ATM, ATP6AP2, GINS4, GMPS, EIF3K, TLE5, POMK, IFIH1, GCFC2, KCTD3, CLDN4, POLR1G, ANAPC1, COL18A1, ACSS2, RPS7, PTP4A2, RPP40, TSTD1, YEATS4, CLNS1A, UXS1, RPS9, PSMC5, UPF1, GNAI3, PAIP2B, DNAJA3, METTL17, CEBPZ, ZNF644, KMT2B, TNFRSF10B, PRPH, HERC2, TM2D3, RAB2B, TAOK2, CD46, NNT, TRMT1, TFAP4, PUS7L, MTFR1, FZD2, GTF2E1, HSF1, C8orf76, EP300, TRRAP, TSEN2, CORO1B, SLC27A4, POLR1D, KLF4, CERS4, ILKAP, CEACAM1, TBC1D20, PLXNB1, YPEL5, GLG1, IGFBP2, SQLE, SERINC5, CCDC71L, NBR1, WASF2, XRCC1, NTN1, TIAL1, FRRS1, RAMAC, SLC33A1, ST7, TGOLN2, GYG1, ADGRE5, ZFYVE26, CETN3, RAP2C, ZFC3H1, GNAI2, MIS18A, BCL6, ACTR3, AKAP11, TRMT11, TIPIN, MTCH2, ECHDC1, SLC38A1, TPBG, SHMT2, ATL2, AHDC1, RHOG, HIRA, PPP2R1B, PARP14, CYP51A1, DCAF10, RALGAPB, SULT1A4, FAM111B, SERPINE2, MYH14, PLAU, ATF7IP, FOSL1, NR3C1, ATP6AP1, SRFBP1, AAR2, EZH2, INA, TRMT5, PARP9, C6orf89, RBM34, ADAT3, VRK3, MAGEA3, RAB33B, RCN1, RBM15, HSPA5, KNOP1, RBM25, BYSL, SULF1, TMEM41B, PPP1R35, ZFYVE9, KRT80, SNIP1, DDR1, DIDO1, RGS20, NLE1, BCCIP, ACOT7, BMS1, ZNF771, NCOA7, SLC25A26, DAD1, CENPI, POGLUT1, CTSL, ANTKMT, NECTIN1, ZNF217, CRABP2, ATP6V0C, MTSS2, UPP1, CHRAC1, MED13, SLC25A44, KIDINS220, DHDDS, SRBD1, ARL13B, ABHD14B, DGLUCY, SELENBP1, PMAIP1, RPUSD2, DDX17, PSMD12, NRG1, FSAF1, RBM12, MET, FAM169A, GSDMC, HLA-E, FNDC3A, GTF3A, PMS2, TMOD2, ATRIP, BASP1, SQSTM1, SSU72, ARHGEF40, CCN1, RETREG2, NOP2, P4HA1, APTX, WDR91, CHEK2, TATDN3, MORF4L1, ARF4, ACAA2, DDB2, MRTFB, SCD5, ORMDL1, EFNB2, SPATS2, COL17A1, QPCTL, ITSN2, RRP1B, U2AF2, ARB2A, BCL2L13, RTN4, CNOT6L, CMTM6, MMACHC, HCCS, PPM1G, GTF2B, SHOC2, APOL2, EFNA5, RAC1, RRAS, SLC31A1, CTSA, MAGEA10, F5, UTP4, CHD1L, KHNYN, PTMA, SACK1B, FAM76B, HMGCS1, XRCC4, TRNAU1AP, GTF2A1, HMGB1, PSMB9, PCDH1, ADGRG1, PET100, RPUSD4, SLC25A20, TEX11, GHITM, KLHL13, COBLL1, GGA1, CDK7, WBP4, B3GLCT, FGD6, MARK1, DNAJC30, CLIC3, CHD2, ASCC2, YARS2, BCLAF1, SPPL2A, JAK1, DESI2, LRRC42, MED8, OSBPL3, CHURC1, EPHX2, SIPA1L1, CPD, NISCH, CCPG1, FBXO22, HASPIN, SESN2, HELZ2, MYBPC2, SNX7, RNF19B, HOMER1, UBE3A, CSGALNACT2, RBM28, DAG1, CKLF, LITAF, USP36, MAPKAP1, HEG1, MYC, AMZ2, OTUD6B, RPS2, ALG3, VPS51, LIG1, RIN3, NAF1, AK9, LDLR, SYNJ2BP, PIP5K1C, MMP10, SEZ6L2, GTPBP10, BRD9, ARF5, ADAP1, CCDC137, UCK1, AKAP12, ZCCHC9, L3MBTL3, DYNLRB1, RIN2, FKBP5, TOR4A, ASS1, PEX6, SLC43A2, NME3, NHERF2, DNAJC9, NRDE2, IFIT2, PIP4P1, TMEM106B, RPS14, PHLDB1, SMIM13, GPALPP1, XRCC5, AFTPH, RFWD3, MUTYH, TNFRSF10A, SC5D, RB1, CTSS, BAIAP2, RAB5IF, TNFRSF12A, ABTB3, MTHFD2, NCOA4, ATP13A1, TOP3B, SAP30BP, APOBEC3C, PHLDA3, KHDRBS1, ARPC4, TRIM5, SGPL1, ING5, TTC12, MICAL2, ZC3H10, RBM5, SNTB1, SLC25A24, USP54, C5orf15, CRYBG1, RABL3, TAF8, USP39, KLHDC4, TTC39B, CSNK1D, ALDH1A3, MIB1, TTC27, PIK3R2, NACA, CDC42BPG, SETDB1, U2AF1, STX18, BPHL, KIFBP, ANKRD10, OSBPL10, RALGPS2, SP100, DNAAF10, UGCG, LGALS1, ITM2B, TMED5, DCAF13, BNIP3, HOMER3, LRPAP1, CCHCR1, KIAA0930, FAM120C, SLC20A1, ANP32A, NIFK, GLUD1, LSR, RPS6KA5, ARF6, SHCBP1, RRP7A, DNAJB12, SEPHS1, CARS2, ANAPC7, BSPRY, GXYLT1, MCRIP2, KLKB1, SHROOM3, PDF, SPINT1, NUCB1, PRSS1, UBE2A, ABRAXAS1, HPF1, GABPA, RCL1, SUV39H2, RNF139, TIMM17A, AKAP9, LHPP, STXBP5, BTN2A1, GULP1, TSPAN6, XPA, RPL26L1, ATP8B1, DOCK10, CCDC144A, DMAP1, PRR14L, HMG20B, CCNT2, PDCL, CARNMT1, FAIM, ANGEL2, COG4, SUPT20H, ICAM1, OSBPL11, TP53BP1, STX17, NBEAL2, RYR3, TERF2IP, ZFYVE19, GATB, CAMK4, ZSCAN26, ATXN7L3, TRUB1, DIMT1, HLA-G, EPHA3, SNAPC4, CLPTM1, P4HA2, POLR3A, SCAF8, CNOT11, CLDN1, GPKOW, ARFRP1, NDUFV1, SETX, UBE2J2, HEATR3, RACK1, METTL18, IFT81, MRPL54, IQGAP3, MAP3K6, RASAL2, HTT, PAX9, FUT4, COG6, RUNX2, WDR5, PLEKHA2, OGFR, TRAPPC4, CLTB, CPSF7, WDR4, NTHL1, FAT1, UNG, FBXO7, EXOSC3, SPC24, SGCE, SRPX2, MCM5, C8orf33, POLE, CDR2L, GSDME, GPATCH11, DNA2, TCEAL1, SNX30, TADA3, HEATR1, CYB5R4, CCT7, SRRM1, GABARAPL1, PDE4DIP, SRSF11, SRRT, CANX, ASNS, LAMB3, ERG28, ZNF800, CBR4, PSMA7, IRS1, SLC9D1, BRF1, MED7, TCAF1, LIMK1, QSOX1, ULK1, BRCC3, LIPA, WDR46, NUP88, FXR1, BST2, LSM2, RHBDD2, PRKRIP1, CEBPG, RTF1, NAA35, C4BPA, USP10, NOSIP, TFE3, PCK2, NT5DC3, DHX33, PSMB4, MYL6B, TMEM87A, SLC35F2, ZNF587, SSX2IP, CUEDC2, ACTR8, EXPH5, SOD1, SDF2, ERN1, RAB43, TDP2, TPRKB, SPTBN1, MEX3C, GALNT7, LARP7, PRKRA, CGGBP1, SUV39H1, CHTF18, RPS13, CDK10, DHX35, PLD1, NUDT16L1, RRP12, DNAJC17, APBB2, YAF2, SELL, NLRP13, IFI16, DPYD, XYLT2, ZNHIT1, WDR83, COL6A5, ACP2, SFMBT1, RC3H2, HMGA1, OSBPL2, ARLN, PNPLA8, NUDCD2, TNK1, MORC4, KIRREL1, JUN, ARMCX3, EXOC4, ITM2C, SACK1H, PHYH, P3H4, GNB4, COA4, PSME3IP1, ITFG2, IFRD2, TAGLN2, ZNF689, TSPAN14, ZNRF2, RNASEH1, LRCH4, SACM1L, PRRC2C, CMTR2, ZRANB2, MAFG, TAF4, GTF2F1, KPNA2, LPAR1, ATAD2, CHLSN, TMEM63B, BUB3, TP53RK, POLA2, BRIP1, CWC22, IPPK, SIN3B, COQ8A, RBMS1, CDK8, SLC25A51, ADD1, TJP3, PPP2R3A, COQ5, SSB, STK11IP, BLVRB, TRIR, LRIG3, KCTD10, EPM2AIP1, DNAL4, PQBP1, AHNAK2, ACP6, RNF17, ARVCF, NKRF, BCLAF3, NOL9, UTP14A, TRMT10A, MRE11, UBAP1L, SPG11, PTPRS, AKAP17A, ARFGAP3, INCENP, SSRP1, ADAT2, SLC4A7, CNTROB, GINS3, LVRN, USP3, BAHD1, SCEL, SELENOK, TCEA1, LIMK2, AGRN, CHMP2A, RNF169, MCL1, ERF, SDCBP, SPART, AQR, ALDH3B1, ISG20L2, CWC25, F11R, RPP30, ZIM3, SMARCAD1, POLR1B, NDUFS8, ZDHHC5, GUK1, GAMT, SMC6, L3MBTL2, TAF10, RHOA, PI4K2A, EPC1, RADX, ESCO1, CXXC5, TRAF4, SPDL1, KLHDC10, GM2A, HELLS, SDHAF2, RPS19, NIPBL, RRP36, RNF145, CTCF, BCKDK, PALB2, EARS2, CDK5RAP3, LAMC2, SLX9, USF2, SH3RF1, PITRM1, SAR1A, PAK1IP1, BCL7B, ZFTRAF1, NOTCH3, SLC29A2, SLC5A6, JAG1, SAMD4B, LYAR, SRC, CENPL, CBX5, SPOUT1, CAPN15, SORL1, ATPAF1, TRIM4, SHKBP1, REEP6, RLIM, LRP1, GNG10, CNOT10, UBXN6, TRPT1, DDX39B, FIZ1, ABCD3, NR2F6, ADD3, KRR1, TDP1, IFT57, PSMC2, FNDC3B, NAP1L4, TMEM87B, DCUN1D3, GOLM1, SLC27A2, MED29, TAF7, ABCG2, LZTR1, BDP1, TEX2, SNX33, SLC39A11, TRAPPC14, ITPRIP, CENPB, PI4KB, RBBP6, RPS10, HRNR, PLN, C6, DDX49, SERF2, CEBPZOS, SEC24D, RPS12, PUS10, HMGXB4, JMJD1C, OASL, NUTF2, MED27, UGGT2, TRAFD1, DVL3, LIMCH1, ZNF280D, PSAP, DCAKD, SUOX, ZBTB24, CDK13, GMIP, PUM2, GALNS, PSMA3, CYBC1, PUS3, CNTN1, MSRA, APH1A, NUDT9, TIA1, SETD3, RHOBTB3, CENPF, WIZ, GNAO1, DPY19L3, C5orf22, KDM3B, PPP1R8, AGAP1, MTUS1, RELL1, NDUFS2, DLGAP4, NFIL3, RAB5A, RNF213, LYRM1, MT2A, ACOX3, EXOSC9, ANXA9, ATAD3B, FBXO28, SRRM2, HMGN1, MEPCE, PLEKHH3, SURF2, FBXL6, SRSF3, PRCC, RANBP9, STAG1, CD63, GSTK1, ANO8, PHF20L1, ZBTB4, WDR74, ID1, IGFBP7, IRS2, PDE6D, UTP23, CERS5, VCP, RAD51AP1, PIGT, OXCT1, SINHCAF, ZNF385A, SEC61B, MISP, SYNGR1, CPSF6, FCSK, OLFML2A, MIGA2, SARNP, PCCA, PPM1H, NCBP1, SPAG7, TUBAL3, JMJD6, HSD17B12, ZNF787, FOSL2, SPIRE1, KIF22, PSMC3IP, PTP4A1

Column: mmc3.xlsx-Fig_4G_HEATMAP-heatmap_of_ferroptosis_related_genes
Caption: source data
Genes (27): NCOA4, VDAC3, GSS, GPX4, SLC11A2, ACSL4, SLC39A8, ATG5, SAT1, GCLC, MAP1LC3B, HMOX1, FTH1, ATG7, PCBP2, STEAP3, PRNP, LPCAT3, PCBP1, SLC39A14, SLC7A11, GCLM, SLC3A2, VDAC2, TP53, TFRC, SAT2

Column: mmc3.xlsx-Fig_5E_HEATMAP-HEATMAP_of_glycolysis_related_enzymes
Caption: source data
Genes (16): LDHB, LDHA, ENO1, PGK1, PFKP, ALDOC, GPI, GAPDH, BPGM, ALDOA, ENO2, PFKM, PKM, ENO3, PFKL, PGAM1

Column: mmc3.xlsx-Fig_5F_G_qRT-PCR-qRT-PCR_of_glycolysis_related_enzymes
Caption: source data
Genes (13): HK1, GAPDH, PGK1, PFKP, ENO1, LDHB, ALDOA, TPI1, PKM, GPI, PGM1, HK2, LDHA
